Paper: PMC12603846
Gene lists read by software from the paper's tables and supplementary files (Rummagene). Names were converted to human gene symbols, whatever the organism studied; row order is not kept.

Column: tau-14-10-3159.nxml-Table_2-Target
Genes (9): CASP3, HSP90AA1, AKT1, EGFR, ESR1, HSP90AB1, BCL2, TP53, CTNNB1
